Paper: PMC11992082
Source: Rummagene, which extracts columns of genes from supplementary tables. Genes are given as human symbols even where the study used another organism, and not in the table's order.

Column: 41467_2025_58742_MOESM5_ESM.xlsx-Supplementary_Fig_3-Well
Genes (23): F3, CD80, F2, F8, HSPB8, ENPP3, C9, F11, F10, NDUFA2, C4A, C2, SEMA4D, H1-0, F5, MSH5, C5, F9, WHR1, C12orf57, F7, C7, C3
